Source: Rummagene, which extracts columns of genes from supplementary tables. Genes are given as human symbols even where the study used another organism, and not in the table's order.

Genes (10): ATP5PF, F10, F11, F12, F2, F3, F5, F7, F8, F9
Column: pharmaceutics-17-00562.nxml-Table_2-Formulations

Paper: PMC12115047
